Paper: PMC13757685
Gene lists read by software from the paper's tables and supplementary files (Rummagene). Names were converted to human gene symbols, whatever the organism studied; row order is not kept.

Column: KCBT_A_2756150_SM1775.docx-0-Gene
Genes (23): SNAI2, ITGB4, MFNG, RERG, WNT5A, BTG2, CXCL3, CXCL8, ZBTB10, GPR87, CCN2, KREMEN1, WWC2, AGER, OXTR, LPAR1, VCAN, LAMB3, GAPDH, LRIG1, SOX2, RASIP1, CCN1
